Gene lists read by software from the paper's tables and supplementary files (Rummagene). Names were converted to human gene symbols, whatever the organism studied; row order is not kept.

Genes (6): CXCL8 IL7 CCL22 CCL2 CCL13 CCL17
Column: ijms-25-02679.nxml-Table_3-Cytokine_Chemokine

Paper: PMC10931975
